Paper: PMC8749344
Gene lists read by software from the paper's tables and supplementary files (Rummagene). Names were converted to human gene symbols, whatever the organism studied; row order is not kept.

Column: 12889_2021_Article_12419.nxml--Variables
Caption: rules, 40 cases were coded, and the resulting truth table is as follows (Table **2**)  Truth table exhibiting the coding of the 40 casesCasesC1C2C3C4C5C6C7C8C9C10C11C12C13C14C15C16C17C18C19C20C21C22C23C24C25C26C27C28C29C30C31C32C33C34C35C36C37C38C39C40
Genes (21): POLR3H, BBS9, SUPT20H, C6, NUCLEOLIN, POLR3F, PLAC8, C7, CD82, CNOT11, C3, TBL1XR1, C4A, POLR3G, CKLF, C2, C5, C12orf57, MIEN1, POLR3E, C9
